Gene lists read by software from the paper's tables and supplementary files (Rummagene). Names were converted to human gene symbols, whatever the organism studied; row order is not kept.

Genes (32): SCD, E2F2, HMGCS2, JAK3, MYBL2, DEGS1, BUB1, FASN, CLDN20, TGM1, COL14A1, CDK2AP2, HMGCS1, ACACB, FGGY, TTK, ARG1, STAT3, COL9A1, CCNB1, CCNE1, ACACA, E2F8, DPP4, ELOVL6, TUBA4A, SFN, FADS1, CDC25C, GLUD1, HMGCR, PDK4
Column: 40104_2025_1321_MOESM1_ESM.docx-2-Name

Paper: PMC12771908
